Paper: PMC8999779
Source: Rummagene, which extracts columns of genes from supplementary tables. Genes are given as human symbols even where the study used another organism, and not in the table's order.

Column: ijms-23-03997.nxml--C
Caption: (identified by the letter F in Figure 5B and listed in column F of **Table 6**)  Proteins from Sample 2 present in the different categories from Figure 5BTRMUHSD17B4MICU1TBL2FEN1FAM98BSAP30BP
Genes (14): AGK, CELF1, CYP11A1, EEF1A1, EEF1G, ENO1, HADHB, MRPS30, PAK1IP1, PRIM1, PSIP1, SEPTIN7, SERPINH1, TUBB

Column: ijms-23-03997.nxml--E
Caption: (identified by the letter F in Figure 5B and listed in column F of **Table 6**)  Proteins from Sample 2 present in the different categories from Figure 5BTRMUHSD17B4MICU1TBL2FEN1FAM98BSAP30BP
Genes (16): ACOT7, ACOX1, ALDH2, ALDH5A1, AP2M1, ATP5F1A, EIF4A3, EPHX1, HPSE, MAT2A, NDUFV1, PAFAH1B1, PPOX, RCC1, RPA1, SSB

Column: ijms-23-03997.nxml--G
Caption: (identified by the letter F in Figure 5B and listed in column F of **Table 6**)  Proteins from Sample 2 present in the different categories from Figure 5BTRMUHSD17B4MICU1TBL2FEN1FAM98BSAP30BP
Genes (7): FEN1, HSD17B4, MICU1, SAP30BP, TBL2, TRMU, TSLIG3B

Column: ijms-23-03997.nxml--B
Caption: (identified by the letter F in Figure 5B and listed in column F of **Table 6**)  Proteins from Sample 2 present in the different categories from Figure 5BTRMUHSD17B4MICU1TBL2FEN1FAM98BSAP30BP
Genes (9): ACADM, ACOT9, ACTG1, ADH7, CS, IDH3B, PAICS, PGK1, PSMC6

Column: ijms-23-03997.nxml--D
Caption: (identified by the letter F in Figure 5B and listed in column F of **Table 6**)  Proteins from Sample 2 present in the different categories from Figure 5BTRMUHSD17B4MICU1TBL2FEN1FAM98BSAP30BP
Genes (9): CTH, FBXO22, GMPPA, HNRNPC, PCBP1, PIPOX, PPID, RBMXL1, SLC25A24

Column: ijms-23-03997.nxml--F
Caption: (identified by the letter F in Figure 5B and listed in column F of **Table 6**)  Proteins from Sample 2 present in the different categories from Figure 5BTRMUHSD17B4MICU1TBL2FEN1FAM98BSAP30BP
Genes (6): ACADL, ALDOA, BCS1L, PRPF38A, TIAL1, UQCRC2
